Paper: PMC8234459
Source: Rummagene, which extracts columns of genes from supplementary tables. Genes are given as human symbols even where the study used another organism, and not in the table's order.

Column: biomolecules-11-00914.nxml--Desmosomal_Component
Caption: expression and clinical significance of desmosomal components are different in head and neck cancer (**Table 1**)  The expression of desmosome and their prognostic values in HNCDSC1DSC2DSC3DSG1DSG2DSG3PKP1PKP2PKP3PGDSP
Genes (11): DSC1, DSC2, DSC3, DSG1, DSG2, DSG3, DSP, JUP, PKP1, PKP2, PKP3
